Paper: PMC13616824
Gene lists read by software from the paper's tables and supplementary files (Rummagene). Names were converted to human gene symbols, whatever the organism studied; row order is not kept.

Column: v1.xml-TABLE_1-Gene
Genes (6): TLR4, SPP1, LBP, GAPDH, RUNX2, CD14
